Gene lists read by software from the paper's tables and supplementary files (Rummagene). Names were converted to human gene symbols, whatever the organism studied; row order is not kept.

Genes (9): BDNF CRHR1 CRHR2 GFAP IL10 IL6 POMC TBP TLR4
Column: 41380_2018_86_MOESM1_ESM.docx-0-Name
Caption: Biosystems. Real-time qPCR was performed using SYBR Green (Bio-Rad) with specific primers (Supplementary Table **1**)  Supplemental tables and methods

Paper: PMC6294739
